Paper: PMC8633292
Gene lists read by software from the paper's tables and supplementary files (Rummagene). Names were converted to human gene symbols, whatever the organism studied; row order is not kept.

Column: 41598_2021_2587_MOESM2_ESM.xlsx-Supplemental_Table_2-Unnamed_1
Caption: T-test to identify the proteins that best distinguished the above comparison. This analysis revealed **1**  Supplementary Information 2
Genes (1928): ATE1, ALAD, HSPB8, SIAE, C19orf38, PSMB7, RPS29, RPL30, EIF3C, ALCAM, GLB1, THBS1, PHIP, PIGR, SLTM, S100P, G6PD, LSM4, NF1, KLC3, GYS1, MGLL, ACTL6A, CRABP2, DST, SAA2-SAA4, PHB2, CTNNA1, MAPK1IP1L, SFXN2, GALNT6, OCLN, MSN, RPLP1, RPL10A, SERPINB1, PSMF1, VAV1, PGM2, FUNDC2, KRT24, NUDT21, SCRIB, CARMIL1, SAR1A, RAB43, DIP2B, RPS24, UPP1, MTREX, FKBP3, TGFB1, TRIOBP, RNASE2, CD2AP, RAD21, GOLIM4, HBB, PAMR1, TMUB1, MFAP2, HTATSF1, TSLIG3B, EPS8L2, SPARC, GOSR2, ALYREF, WFS1, CFI, PSMC2, PEAK3, STAT6, NCKIPSD, OSCAR, BIN2, ATP6V1A, SPTA1, MERTK, PZP, CROT, NAMPT, ATP6V1C1, WDR1, IGFBP4, CNKSR3, ARF1, SYNGR2, NUP133, HABP2, PRKCD, SNF8, KRT73, TPST1, SLC44A2, ITIH3, STAT5A, RNF20, CD81, CORO1A, PODXL, KCNN4, ARMCX1, CCT7, IMPDH1, CAPS, ARPC2, MAN2A1, RPS20, F9, YWHAQ, UBE2L6, MICAL1, SUPT16H, RNASE3, NUP98, ACLY, CDH1, CPN2, NAPRT, GPS1, EPS8L1, HSP90AB1, PSG11, GPX8, UPK1B, ISOC2, USE1, GTF2F1, MGAM, EPHA8, MSI2, GSTM3, PIK3AP1, DPY30, SAMHD1, HSD17B1, CTTN, RAB25, NACA, DNTTIP1, F13B, RPS15, UBL3, SNRPE, BABAM2, ALPL, STAM, LARP7, PANX1, MAN1A2, CNOT12, UMPS, CPAP, SPINT1, TOM1L2, CHMP6, ADSS2, SRSF3, HYDIN, KHDRBS1, FGG, APMAP, NMI, DARS1, FCGR3B, ABHD12, UBE2D3, EPN3, EIF1, SMARCC2, DSP, H1-1, KDM1A, FBF1, EIF2S2, BACC1, RAB31, THBD, CUTC, ARPC5, DERL1, COL17A1, NPEPL1, BCAT2, LGALS3, MAVS, TES, GNB4, S100A16, PDZD8, CPD, SLITRK6, DOCK8, SLC16A1, EZR, CCDC124, TNFAIP3, VASP, HDGFL2, RPS16, HMGA1, RPL13A, DARS2, HPR, DOCK11, LARP1, BST1, CCNY, MMS19, ARHGEF2, ASAP2, ITIH4, XPOT, PIK3CB, AP1M2, HDHD2, TRAPPC13, PRP4K, SIGLEC1, KIAA1217, CHI3L2, ADSS1, INF2, PSG4, COPS8, FCN1, GLRX, UBE4A, CBX3, VILL, CLU, RPL27, MCFD2, TBL2, MATR3, NRP2, CD5L, EWSR1, DIABLO, SF3A3, APOL1, PTPN7, HDAC2, YARS1, PTPN23, RPS17, ITCH, RSL1D1, IMPA1, CD276, MEPCE, PLOD2, BIN3, PSG3, SEPHS1, PRKACA, GP5, SELENOP, FBN1, TCP11L1, PTPN3, RPS7, CTSA, CEACAM6, CHD7, TSNAX, RXRA, CDH13, SLC25A24, ANKFY1, FAM114A1, JCAD, EIF5A, EMILIN2, RNPEP, ARL6IP5, KRT78, NAGA, UBQLN1, CPSF6, MAPK14, LILRA3, CSNK1A1, FHL2, MMP9, SRRT, PIK3C3, LDHA, C8B, SMARCD2, DAG1, SNX33, ATP13A1, FASN, MGST3, SLC39A14, STRIP1, REN, SEPTIN5, SYNCRIP, DHRS1, ORM1, HS2ST1, ACP2, PRTN3, TIPRL, OPTN, ANO6, TFAP2D, DSC3, PDZK1, NAA25, GMPPA, ADGRF5, GNAS, CASP1, KANK1, PRKCSH, RBM3, MVK, SKAP2, AZU1, CARHSP1, NBAS, SH3PXD2A, TNFAIP2, EFHD2, PLXNA2, F11R, A2ML1, CD63, A2M, SMS, TNFSF13, MAP2K3, APOA1, KCNAB2, DDB1, CA4, IGFALS, WDR13, GTF2I, RPL19, PTX3, ANP32A, ATL3, GALC, ACO2, ATG3, C6, PPP4R3B, CHCHD2, ERCC6, FCHO2, STRN3, TPRG1L, PSG1, PLD3, XPC, PSMC3, ATXN2L, SCEL, GRK2, SPATS2L, RMDN1, RPL10, MYO1D, POTEE, ITSN1, STIM1, MFF, SCAMP2, RAB27A, TAX1BP3, MRC1, NECTIN4, DAZAP1, SMARCA2, MYO5A, CTNND1, NCF4, RASSF5, STXBP1, FBP1, MTX1, KGD4, PPP1R3D, DCPS, MAP1B, CTBP2, RPL27A, PIEZO2, ATP5F1A, GAA, GTF3C4, SCAMP1, ITGB6, TRIM4, GNL3, MANF, PPP4R1, AKAP13, RAB32, RAB2A, GFPT1, GCLM, RPS6KA3, RPL35, REPS1, DEF6, RAD23B, ILF3, STUB1, HNRNPK, CAMK1D, CALM2, STON1-GTF2A1L, HTRA1, P3H3, PLXNB1, OLFM4, LYST, DDX1, YAP1, WBP11, LMO7, GSTM1, MYCBP, STK10, ADAM8, NENF, APAF1, MMP25, ATG5, MSLN, EHD1, RPS12, FUT8, PPP2R1A, UBE2D1, DEPTOR, VWA5A, C5, MSH2, MYO6, TKT, TRIM28, MSH6, SOD3, RANBP3, AARS2, TCN1, MPRIP, TRIM47, PPP1R21, ABHD11, CAMK2G, PTRH2, MMP12, TUBB6, SPARCL1, ITGA5, STAT3, RIOX2, LSP1, SPAG7, MASP2, FMR1, BCL7C, ACAP2, WDR5, RCC2, PGLYRP2, FKBP8, EPS15L1, NCKAP1L, F7, LGMN, MYH14, FAU, UBAP2L, BAIAP2, SERPINB9, LIX1L, PSAP, RPS5, COL7A1, SGSH, ARHGAP18, RHOT2, RPS3, TMPO, FES, TBC1D2, PTK7, COASY, RPL15, LTBP2, PICALM, FZD1, CAT, GPLD1, M6PR, IDNK, SERPINB10, MDH1, RPA1, SYK, NFKB2, APOC3, ARPC1B, ELOVL2, SNW1, ABLIM3, CHUK, F10, LCN2, MPG, FLRT3, CLPTM1, GART, TP53I3, HACD2, TBXAS1, SMARCA5, TCERG1, NOLC1, MYO1G, PSG6, COPS5, IL1RAP, CAND1, EIF3L, APPL2, VTI1B, RFC1, RAP1GDS1, UBA3, C1GALT1, EIF4A2, CYP7B1, WRNIP1, SRGAP2, CLDN4, LSM2, MVP, PNN, RPS6KA1, NAT10, TSC22D1, TRADD, GOLGA5, LYPD3, CGN, EEF1A1, MMP11, SHBG, PSMD2, ITGAX, JUP, SUPT5H, PADI2, DLG1, FABP5, TRIM2, POLDIP3, TNFAIP6, YLPM1, B4GALT4, OLR1, FKBP2, YWHAE, SNX27, LPP, CTPS1, RANBP2, RPS27L, ELANE, PPIF, TP53BP1, PON2, SCAMP3, AIF1L, DNM2, PTK2, CCT6A, DUT, FNTA, UBTF, CBX1, IL33R, PSTPIP2, THNSL1, PRPSAP2, P4HB, BTF3, F13A1, AGR3, SORBS2, ACIN1, ITGB4, RPL8, ERGIC1, ANXA6, PSMB5, KIF13A, NIBAN2, RMDN3, GPX7, LIMS1, FUCA1, TINAGL1, TMEM192, SRRM2, SNRPF, MPI, HMOX2, HNRNPC, MMP3, SYNJ2BP, GNAQ, GMPPB, PACS1, CMPK1, VNN2, CYP4F3, RBM14, EMC4, EIF3D, MLKL, DCTN2, GNPNAT1, PLCD1, PIK3R1, PIGT, CAPNS1, GULP1, GALNT3, ARHGAP25, VCP, WARS1, PACSIN3, ACBD5, CLINT1, MPZL2, ODR4, CADM1, PFDN1, DOP1B, TNC, MATN2, FADD, ADD3, ABCB6, MEFV, HDHD3, ARAF, ARMCX2, FPR2, ZFR, CELA3A, DTX3L, CYBA, NELFB, ATP8A1, ADSL, ANXA1, AHSG, CMAS, OPA1, AGR2, APOF, ADD1, MTHFD1, SERPINA10, LTBP4, SPRR3, ZC3H15, RASSF2, PSMA7, KRT6A, TMEM263, TJP2, PTER, HBA1, ENPP4, SOWAHC, FUS, NUP205, FLOT2, NUP35, ADAM17, DNMT1, ABHD16A, CHI3L1, FETUB, NUDT5, UBXN6, ITIH2, ECHS1, MAP2K4, PLEC, CDKN2AIP, VAMP4, NHP2, GOT2, FEN1, MIOS, API5, TIPE2, CD163, SAFB, PITRM1, U2SURP, IFIT3, LTB4R, CNN2, ALOX5, DDX47, STRAP, IGFBP1, RDX, PHB1, SFXN1, SERPINE1, RAB3A, PADI4, RNF170, PPP4R3A, FNDC3A, TUBA4A, SERPINA7, UBA5, KHNYN, NUP153, TCEAL3, B4GALT1, C8A, MMP2, SCAMP4, LRG1, TAF15, PDXK, TGFB2, CARM1, BCLAF1, TPBG, CORO7, GATM, ITGAV, STXBP3, ALDH3B1, DSG2, SUMO1, EEF1D, NCF2, C4B, ECH1, TFAM, LAS1L, FBXO2, THUMPD1, S100A4, TUBB3, GOLGB1, SERPINA4, MAN1A1, ARHGEF40, GPD2, SERPINB6, EPN2, DHCR7, SACK1H, RETREG2, NOC3L, PHGDH, AHNAK, NT5C2, PROM2, UTP3, TAGLN3, KTN1, TEX10, MAL2, RAD50, LIMA1, TBC1D5, FGL2, RPL17, RNPS1, CYB5R3, RIGI, STAB1, LOC102724971, CPN1, RDH13, PFKL, TIMP2, SART1, BAIAP2L1, XRCC6, COLGALT1, CAVIN3, PPBP, CAMP, THOP1, SPON2, STX7, NOX3, FXR2, NCOR2, TMEM109, PLPP3, CRP, EIF4H, TRIP10, ADAMTSL4, OVCA2, ATAD1, INPP5D, LYN, TIAL1, SLC20A2, ACSL3, ADAR, ACTN4, MAPKAPK3, HAPLN1, MRPL2, VAPB, S100A10, CD55, TNFAIP8, CNOT7, DOCK6, PLXNB2, FBLN1, TAGLN2, PLG, APOBEC3A, APEH, RFC5, PROS1, TOR1AIP1, MGAT1, MTDH, NAXE, RPL14, RPS10, STOM, IL1RN, APCS, S100A12, CROCC, MEMO1, PTPRC, MINK1, ITIH1, TLR2, CNNM3, SNRPC, ATP2B1, GM2A, SF3A1, WNT5A, OSBPL3, PTPN11, VPS45, TCEAL4, PDXDC1, ZDHHC3, EMD, RPLP2, PRDX1, STAU1, ATP5F1B, SERPINF2, RELCH, EIF4G1, TOR4A, PRKAR1A, CDC27, UFSP2, CUX1, OCIAD2, LMNA, SRPK1, UBA7, KRT16, SPTLC1, PSG2, RBM17, TNS4, CETN2, SRRM1, H2AX, PLCB3, PKM, F2, BPGM, NSFL1C, ARHGAP4, FPR1, CTRC, APBB1IP, BET1L, DCN, DYNC1I2, PALM2AKAP2, AK1, NUBP2, MIA2, TCEA1, BID, HDAC1, USP4, PAFAH1B2, DNAJC13, ILK, MUC1, CNOT1, PRSS8, GNB1, TOR1A, PAFAH1B3, SERBP1, CYBB, IFI35, PTPN14, RPS26, MAN2C1, FGB, EIF4E, DR1, BCKDHA, EGLN1, GC, ARPC3, RPS3A, BPIFB4, MUC16, SMCHD1, IFIT1, JCHAIN, PFN1, CPXM2, KRT77, DDX6, ATP6V0D1, RPL34, RIN1, GLMN, TBC1D15, CLIC1, HP1BP3, NBEAL2, NAA15, MXRA8, FAM120A, CHD3, ICAM1, RBM15, DBNL, DCTN6, MRE11, ANP32E, HBG2, PCNA, KHSRP, AKT1, RPS9, TECR, MMP1, ART4, GBE1, ITGA2, C6orf132, RPS21, EFNB2, NELFA, RPIA, SERPIND1, CLIP2, GABARAP, MYH9, UCHL3, PPL, RPL7L1, TMBIM1, CUTA, BLMH, CHMP1B, MGST2, SLC44A1, LRBA, PKN1, MDC1, CD109, XPNPEP1, ATRX, POSTN, ABHD14B, SAMD9, ZFPL1, ANK3, PDLIM1, C2, ARL2, PBXIP1, NIPSNAP3A, CCN2, CTNNB1, LRRC47, CDC37, STK39, HYOU1, VTN, GIPC1, FKBP11, NLRC4, APP, NME3, MAD1L1, ATP6V1B2, SNRPB2, ALOX5AP, LMAN2L, CEMIP2, PKP2, ADGRG3, PDIA2, PTPRJ, WASF2, TMT1A, CRNKL1, SLC2A3, SF3B4, RAB8B, NDUFS7, SIL1, PI4KA, RAB4B, ZC3HAV1, GCA, CSH2, RPL22, TXNRD1, MAP4K4, WIPI1, ACTR3, DDX5, PTGFRN, HCK, CAPRIN1, DDX42, SAA2, ARID3A, PPFIA4, BTF3L4, POLR2B, CAP1, CYP4F8, TPP2, EIF4A1, ARL11, DAPK1, LCP2, CKAP5, GAR1, CTSG, POLR2A, MDH2, PPM1B, GOSR1, CCT5, COPS2, STK26, FLOT1, HARS1, BOLA2, CLC, CA1, PDZD11, RPL3, NPTN, RPL13, PLS3, CPSF7, BLVRB, PAIP1, ARHGAP45, HFE, EXOC7, RPS2, UFD1, PHF3, ICAM3, KDSR, CYP2W1, KIF7, HSD17B11, ERMP1, CD46, GFUS, ANK1, SORT1, MMP14, CUL7, SNRPD2, CLIP1, FCGR2A, PERP, GYG1, ARAP1, HSPE1, SPTBN2, GJA1, NAA50, PON1, NDOR1, YBX3, RAB44, PI4K2A, MT-ND1, KIF5A, HNRNPA2B1, CYCS, PKP3, LRRC40, PPP3CA, FBXW11, DDX60, RPL24, CLTB, HDGF, TRIM29, IFI16, RAB2B, TACSTD2, RFT1, PRKAB1, PARP1, MFAP4, GCSH, HTRA2, CD177, MOB2, PGLYRP1, RAC2, FUBP3, CPM, SELENOM, HSPE1-MOB4, GIMAP4, ATP1B1, LAMTOR5, RPL18, PDCD4, RPS6, RPL32, NAT1, SULT1A1, CDK5, SART3, SUN1, BCL2L13, XRN2, CEACAM8, AMPD3, RIN3, ATP1B3, ARRB2, TAF4B, PLAA, ALDH2, MORF4L1, OSBPL9, RHEB, RPS28, VAMP2, CRYZ, FLNB, SF1, SLC12A6, AIFM1, RPS19, DOK3, SF3A2, RPL23, SYNE2, C4BPA, GNAI3, GNA11, FAM120C, HNRNPM, CFB, RPS13, C7, VTA1, RPS8, AKAP9, PLEKHA6, HBD, CCT4, PGRMC2, CSTF2, PSG9, RETN, APOB, ARHGDIB, MAPKAPK2, PLOD1, PPP6R1, EIF3B, FYTTD1, KANK2, ATP1A1, HNRNPD, BCKDHB, PIP, NCOA5, TIMP1, MTFR1L, SERPINC1, LTA4H, DDX27, SARNP, SDHA, ACOT13, HLA-E, PTPRA, ADIRF, CCDC47, UPK3B, RPS14, VNN1, ANKRD44, KRT36, ACTR2, TUBB2A, KNG1, RPL23A, ACTN2, PLAU, STX8, TMTC3, RPL35A, SSRP1, NDUFA7, DDRGK1, HK3, ITFG1, EIF4B, RBM12B, ACSL4, RBBP4, PPCS, PNPLA6, RPS27, C8G, ANXA2, APRT, PAPSS2, GUK1, ENPP1, PPP6C, SERPINB2, NECTIN2, OAT, RPL9, TMEM43, ATP2C1, PTPRE, IL16, SORBS3, SPAG9, LY6G6C, C3, TRIM65, MFN2, ORM2, CHTOP, FGL1, SEPTIN6, RPL18A, MCCC2, STING1, ARHGEF6, NLN, PUF60, PDIA5, RELB, ASS1, IRF2BP1, FAH, QPCT, ILF2, SNX3, SRSF1, CP, CAPN6, CD248, ARHGAP9, DHCR24, CLMN, EFR3A, NANS, GRK6, SOWAHD, SNX8, SYMPK, IQSEC3, KRT8, RPLP0, DRG2, ANXA4, CAPN2, KDM2A, SPTB, DDX23, ATP2A3, DPF2, ARHGEF10, RPL21, MAPK13, VTCN1, ACSL1, SLC2A1, HSDL2, HSPA4, RNF213, NHSL3, CCS, PDLIM4, DCDC1, RP2, SERPINA1, AARS1, C1R, ACP3, DCAKD, CD59, PRSS57, ANXA3, MOXD1, LBP, UBXN4, ABRACL, BZW2, KRT14, APOC1, MNDA, BLVRA, ACAP1, NDRG2, EPB41L2, SH3GLB2, GLG1, ZG16B, MYO9B, TRIO, HCFC1, SPTAN1, ZNF512, HOOK1, CFL1, TJP1, PELP1, NAE1, LAP3, CCT2, ITPRID2, HSD3B7, SULT1B1, GNB2, PTPN12, MACROH2A2, PARP14, MAOB, CAVIN1, SYTL4, PTGES2, LPCAT1, TNFSF10, POF1B, PSMD8, ZNF185, DCTN4, GALE, CDV3, TCIRG1, MACROD1, YIPF6, PPP1R13L, S100A13, PLSCR1, SDC4, PLEKHG4B, FKBP4, DTYMK, TEX2, EPS15, DEFA3, MESD, CAST, MAN1B1, GFPT2, TUFM, HBA2, KIAA2013, S100A8, TEAD1, ARHGAP1, HK2, STARD4, LTF, RAB6C, CAMK2D, TWF1, APOD, RPL29, GAB1, G3BP2, FGD4, ADAM9, SLC4A1, EBNA1BP2, FADS2, ANGPTL4, ASPSCR1, NIBAN1, NPM1, IDH1, CSDE1, UAP1L1, PSMC6, PSMB1, PLPBP, DDAH2, FCN3, PLD2, ENDOD1, CTSZ, PRDX5, AFDN, AP1G1, LGALS1, ITPR3, DPYSL3, XAGE2, DYNLL2, P4HA2, ERGIC2, PLEK, MAP4, FHL3, NCF1, PATL1, IKBIP, DYNC1LI2, IRF2BP2, ARHGEF1, LEMD2, TM9SF1, TMEM245, PTGES3, PURA, CFHR1, CYB5R1, CELSR1, CASP4, LSM14A, COPS7A, SEPTIN8, HIBCH, ASAH1, PTPN6, DYSF, ABR, ADAM10, YBX1, PYCARD, TPT1, SERPINA6, UPK3BL1, RRBP1, F5, MAT2A, PLSCR3, JPH2, CYB5R4, KRT23, CASS4, LLGL2, DDX18, RTRAF, ST13, C4BPB, FGA, APOA2, NDUFB8, RPRD1B, CD9, CD99, HKDC1, SERPINA3, VAMP3, SVIL, EIF3A, CD151, FXR1, CORO1C, RHOG, PTK2B, PDLIM2, PIN1, NUCKS1, NID2, PLIN3, AP1S1, HNRNPR, FIP1L1, VPS25, ARHGEF10L, KIF5C, TBL1XR1, PLA2G4A, IGBP1, KARS1, TNS1, CLN3, LACTB, PKP1, CDK9, RBM34, RPS6KA4, HBS1L, EML2, ADISSP, THRAP3, NUP107, AGTPBP1, RPS25, LCP1, ARMC1, AMBP, MMP10, RPL7, EXD2, CCDC6, SPTBN1, ATP2B4, TSLIG3C, SNX18, SLC27A3, PLBD1, RAI14, RPL6, KRTCAP2, CSK, LRRC59, TRPV2, PPP2CA, GPCPD1, NFKB1, SLC4A1AP, ACSF2, CARD16, MCCC1, STEAP4, CORO1B, TRMT10C, PRPF40A, GK, PIK3CD, CERCAM, SCYL2, CTHRC1, CTNNAL1, TMEM168, ACTG1, CCNL1, LYZ, GALK1, P3H1, ANPEP, ERLIN2, ATG7, LRRC25, GNG2, ADH1B, HDGFL3, SLC27A1, APOO, NELFCD, SEC11C, ITIH5, GPSM3, GLRX3, SH3BGRL3, GORASP1, CDA, C4A, POLR2D, MAP2K2, PTGES, CIRBP, SOD2, PREX1, ATL1, GOLGA4, AHNAK2, LZTR1, ANO1, NUMA1, LDHC, STAT5B, ITGB2, THSD4, SEC16A, RPL31, PLCD3, LRRK2, ARHGEF4, RALA, MEAK7, TIMP3, EIF3J, APOBR, YWHAZ, RPL12, TRAP1, FCAR, PAEP, IQGAP2, AFG3L2, CYBRD1, RPL5, PPP1CA, CRADD, CDC42BPB, ADNP, INTS9, MINPP1, TPR, IFT27, PRPF3, MPP1, CTIF, PPP1R8, MPP7, SEMA4D, STX12, RAE1, PRRC2C, THEMIS2, GAN, PIGO, DBN1, FERMT3, CCDC80, GNA15, CALD1, PPP2R5A, UGGT2, CNOT3, MBD2, SEPTIN10, PAPOLA, RBMX, GSDMD, SNRNP70, PLEKHO2, ATP6AP2, NINJ1, SPR, BPI, ITGA3, TXNIP, H3C15, COTL1, DAAM1, CFP, HNRNPAB, WBP2, HBG1, MXRA7, NBN, DTNB, DSC2, PDS5A, MMRN1, CASK, ACO1, PRPF4, IMPA2, S100A14, IL1B, LIN7C, FSTL1, DAB2, NUP88, LANCL1, SRP19, CRLF3, LBR, UBL4A, SAR1B, CPNE2, VCL, RAB13, PTGR3, ADA, NUCLEOLIN, EPPK1, TOR1AIP2, PEDS1-UBE2V1, GNA12, KLKB1, GRHL2, PARP9, FGR, RAB11FIP5, ARPC4-TTLL3, AK2, PTGS2, TRIP6, SLC27A4, MOV10, NAALADL2, UBA6, CALML3, NOP9, P4HA1, PIEZO1, CAPN1, RASA1, C9, NAGK, FMNL1, PURB, EVPL, PYCR1, COBLL1, RNASET2, RING1, GMFG, COPS3, BAX, CNPY2, ERC1, NPC2, GSTM2, LRRC1, AP1B1, DDX17, MCEMP1, TOMM70, DOCK2, ALPP, PIK3CG, CBL, PTPRF, CCDC61, FKBP10, ELMO3, ATP6V1H, GNG12, SNRPA, GMIP, NCKAP1, RPRD2, PSMD3, LRRC17, RASGRP2, TSKU, TXNDC12, RAN, PSMD12, TUBB8, SF3B5, RAP1B, RNF123, RPS18, CHD4, RPL7A, BAG3, SON, RTCB, DHX30, MAP1LC3B, MMP8, CLPTM1L, HNRNPDL, KRT5, SIGMAR1, CFH, KRT17, RTN4, G3BP1, PSMB4, GTPBP4, APOM, GALNS, SAA1, ARG1, RAB38, MPO, NNMT, PSMB10, MYO1F, STK4, FYCO1, SRP14, LOXL1, SMU1, ANK2, ANXA8, MYO5B, AGT, MCMBP, ATIC, ADAMTS4, ITGAM, PSMB6, VRK1, GTF2H1, NAXD, SLC30A7, ITPA, CTSB, RPL36, CHST14, SEMA4A, SFN, HRG, GPC1, STX4, ELMO2, CDH11, LMNB2, CD44, SET, FOLR2, KLC1, FAM3C, CPB2, IQGAP1, CCDC88A, PMM2, RPL4, RAD23A, NPNT, S100A9, MAP2K1, EGFR, DPYSL2, TPPP3, IGF2, RPL37A, COXFA4L3, RBBP7, ATP6V1E1, CCT8, KRT18, SMARCE1, EDC4, CDKN1C, DPP9, PSMA1, PDAP1, SERPING1, GPRC5A, SF3B2, ACSS1, PARVB, HK1, SRSF2, RRAS, OSTF1, EPHB4, ATP6V1D, SRM, F12, PPP2R1B, GLRX5, WNK1, PEBP1, C1orf116, RGS14, APOE, MICU2, TCP1, TCOF1, TSLIG3A, SULT1A4, ARF4, DSG1, MICAL3, ITGA6, FAHD1, EIF3G, FUBP1, ELMO1, SLC27A6, IL1A, PARVG, NUCB1, HP, UBE3A, TTR, LYPLA2, PSMB3, MSRA, COPS6, KRT26, ATG16L1, CRNN, MECP2, RAB12, NTPCR, MACROH2A1, ARRB1, GNPDA1, TFRC, CREB1, PMVK, PGD
